Paper: PMC8093243 (part 2 of 3)
Gene lists read by software from the paper's tables and supplementary files (Rummagene). Names were converted to human gene symbols, whatever the organism studied; row order is not kept.

Column: 41467_2021_22643_MOESM4_ESM.xlsx-1_ES_signature_gene_list-ensebl_id
Caption: by qRT-PCR in agnospheres and tumorspheres derived from metastatic colorectal cancer (mCRC729) or melanoma (mMS32**1**)  Supplementary Data 1
Genes (2284): AASDH, ABCB6, ABCB7, ABCC3, ABCC4, ABCE1, ABCF2, ABHD11, ABHD2, ABHD6, ABI3, ABLIM1, ABT1, ACAD8, ACADM, ACAT2, ACD, ACE, ACIN1, ACO2, ACOT8, ACOX1, ACOX3, ACSL4, ACSS1, ACSS2, ACTB, ACTG1, ACTL6B, ACTMAP, ACTR1A, ACTR1B, ACTR3, ACYP2, ADAM12, ADAM15, ADAM23, ADAMTS5, ADAR, ADD2, ADD3, ADM, ADO, AGPS, AHCYL1, AHR, AHSA1, AIFM1, AK3, AKAP1, AKAP10, AKAP9, AKR1A1, AKR7A2, AKT1S1, ALCAM, ALDH18A1, ALDH2, ALDH7A1, ALG9, ALKBH7, AMD1, AMIGO2, AMMECR1, AMN, AMOT, AMOTL1, AMPD2, AMPD3, ANAPC10, ANGEL2, ANKHD1, ANKMY2, ANKRD11, ANKRD13C, ANKRD18A, ANKRD18B, ANKRD27, ANKRD49, ANKRD9, ANP32A, ANP32B, ANXA1, AP1G1, AP1M2, AP1S2, AP2A1, AP3B1, AP4B1, AP4E1, AP4M1, AP4S1, APBA3, APBB1IP, APC, APEX1, APEX2, APH1A, APLP2, APOO, APP, APPL1, AQP5, ARF1, ARF3, ARF4, ARFGEF1, ARFIP2, ARFRP1, ARHGAP1, ARHGAP11A, ARHGEF16, ARHGEF7, ARID1A, ARID1B, ARID4A, ARID4B, ARID5B, ARIH1, ARL1, ARL10, ARL4D, ARL5B, ARL6IP5, ARMC6, ARMCX5, ARPC4, ARPC5, ARRB2, ARRDC3, ASAH1, ASB1, ASCC2, ASCL2, ASH2L, ASTN2, ASXL1, ATAD2, ATAD3B, ATF3, ATF4, ATF6, ATF7, ATG12, ATG4C, ATM, ATOH1, ATP11C, ATP1B3, ATP6V1A, ATP6V1D, ATP6V1G1, ATXN10, AUH, AURKA, AURKB, AUTS2, AVEN, AXIN2, AZIN1, B2M, B4GALNT1, B4GALT6, BACH2, BAG5, BAIAP2, BARD1, BARHL1, BARX1, BAX, BAZ1B, BBC3, BCAT1, BCKDHA, BCKDHB, BCL2, BCL2L12, BCL3, BCL9, BCL9L, BCLAF1, BIRC5, BIRC6, BLCAP, BLVRB, BLZF1, BMI1, BMP2, BMP4, BMP6, BMP7, BMPR1A, BNIP1, BOP1, BRCA2, BRWD1, BSG, BTBD1, BTF3L4, BTG1, BTG2, BTN2A1, BUB1, BUB1B, BUB3, BZW2, C14orf119, C14orf132, C1QBP, C1QL1, C1orf115, C1orf122, C1orf174, C1orf21, C1orf54, C20orf96, CABLES1, CACNA1A, CACNA1D, CACNA2D1, CACNB3, CACNG8, CACYBP, CAD, CADM3, CADM4, CALD1, CALM2, CALR, CAMK2B, CAMK2N1, CAMK2N2, CAMKV, CAND1, CAPRIN1, CAPRIN2, CAPZA1, CAPZA2, CARS2, CASP3, CASP8, CASZ1, CAV1, CAV2, CBR3, CBX3, CBX4, CBX5, CBY1, CCAR1, CCBE1, CCDC12, CCDC50, CCDC6, CCDC93, CCNA2, CCNB1, CCND1, CCND2, CCT7, CCT8, CD164, CD2, CD24, CD2AP, CD34, CD38, CD44, CD47, CD63, CD70, CD79B, CD8A, CD99, CDC123, CDC14B, CDC16, CDC20, CDC25A, CDC25B, CDC42BPA, CDC42EP4, CDC50A, CDC50B, CDC6, CDC7, CDCA5, CDH1, CDH11, CDH13, CDH2, CDH3, CDK10, CDK4, CDK5R2, CDK6, CDKN1B, CDKN2C, CDS2, CDT1, CDX1, CDX2, CDYL, CEACAM5, CEBPA, CEBPD, CEBPZ, CENPL, CEPT1, CETN3, CFAP68, CFDP1, CFL1, CHAF1A, CHCHD5, CHD1L, CHD2, CHDH, CHEK1, CHRDL2, CHRNA3, CHRNB1, CHST8, CIAO1, CIB1, CISD1, CISH, CITED2, CKMT1A, CKS2, CLCN3, CLCN5, CLCN6, CLEC14A, CLIC4, CLIP4, CLN3, CLNS1A, CLSTN2, CNBP, CNDP2, CNN2, CNN3, CNNM1, CNNM2, CNOT2, CNOT4, CNOT8, CNTN2, COBL, COCH, COG5, COG7, COIL, COL12A1, COL27A1, COL4A5, COL7A1, COL8A1, COL9A2, COMMD3, COMMD7, COMP, COPB1, COPE, COPS2, COPS3, COPS7A, CORO1C, CORO6, COTL1, COX15, COX6A1, COX7A2L, COX7C, COXFA4L2, CPM, CPSF1, CPT1A, CR2, CRABP2, CREB1, CREB3L4, CREBL2, CREG2, CRMP1, CRTAC1, CRYBA2, CRYL1, CRYZ, CS, CSDE1, CSE1L, CSNK1E, CSTB, CSTF1, CSTF3, CTCF, CTNND2, CTPS2, CTSC, CTSD, CTSF, CUEDC1, CUL4A, CUL5, CXADR, CXCL1, CXCL12, CXCL14, CXCL16, CXCL5, CXXC1, CYB561D2, CYB5B, CYBA, CYFIP1, CYLD, CYP1B1, CYP2R1, CYP2S1, DACH1, DACH2, DAP3, DARS2, DAXX, DBI, DBNDD1, DBP, DBR1, DCAKD, DCK, DCLK1, DCLK2, DCLRE1C, DCTN3, DCTN4, DCTN5, DCUN1D5, DCX, DDAH1, DDB1, DDX1, DDX10, DDX17, DDX18, DDX20, DDX21, DDX23, DDX31, DDX3X, DDX41, DDX49, DDX5, DEF6, DEGS1, DEK, DENND3, DHCR7, DHDDS, DHFR, DHRS13, DHRS3, DHX38, DIABLO, DIAPH2, DIAPH3, DIDO1, DKC1, DKK1, DLC1, DLG3, DLX3, DLX4, DMAP1, DMKN, DMTF1, DMXL1, DNAAF9, DNAJA2, DNAJB14, DNAJB6, DNAJC16, DNAJC8, DNAJC9, DNER, DNM2, DNMT3A, DPAGT1, DPM1, DPM2, DPP3, DPP6, DPYSL2, DPYSL3, DPYSL5, DRC4, DRG1, DSG2, DSP, DTNA, DTNB, DTYMK, DUOX2, DUSP12, DUSP4, DUSP6, DVL2, DYM, DYNC1LI1, E2F1, E2F3, E2F4, EAPP, EBF1, EBF3, EBP, ECT2, EDEM2, EEA1, EEF1A2, EEF1E1, EEF2, EFNA1, EFNA3, EFNB1, EFTUD2, EGFR, EGLN3, EHBP1, EHD4, EIF2A, EIF2AK3, EIF2S1, EIF2S3, EIF3D, EIF3F, EIF3I, EIF3K, EIF4A1, EIF4B, EIF4E, EIF4E2, EIF4E3, EIF4ENIF1, EIF4G2, EIF4H, EIF5A2, ELAPOR1, ELAVL1, ELAVL2, ELAVL3, ELF4, ELK1, ELL, ELL2, ELOVL1, ELOVL2, ELOVL6, EML5, EMX1, EN2, ENO1, ENO2, ENSA, ENTPD1, EOMES, EPAS1, EPB41L4A, EPB41L4B, EPC1, EPHA3, EPHA4, EPHB3, EPM2AIP1, EPS15L1, EPS8, ERBB2, ERCC1, ERCC6, ERH, ERLIN1, ERRFI1, ESF1, ESPN, ETF1, ETFA, ETHE1, ETNK1, ETS2, ETV1, ETV4, ETV7, EXO1, EXOC4, EXOC5, EXOSC5, EXOSC9, EXPH5, EXTL2, F11R, F2R, FABP5, FADS3, FAH, FAM20C, FAM76B, FAM78A, FAM81A, FAM89A, FANCA, FANCC, FANCF, FANCL, FARSA, FASN, FBLN1, FBLN5, FBN1, FBP1, FBXL19, FBXO11, FBXO16, FBXO25, FBXO3, FBXO31, FBXO5, FBXW11, FDPS, FEM1A, FEM1C, FEN1, FGF13, FGF5, FGF9, FGFR1, FGFR4, FHIT, FIP1L1, FKBP11, FKBP2, FKBP5, FLI1, FLOT2, FLRT2, FNDC5, FOS, FOSL1, FOXA1, FOXA2, FOXC1, FOXD2, FOXJ2, FOXM1, FOXN3, FOXO1, FOXO3, FOXO4, FOXP1, FPGS, FRAT1, FRAT2, FRMD3, FRY, FTH1, FTL, FTSJ1, FUBP1, FUCA1, FUCA2, FUS, FUT4, FUT9, FUZ, FXN, FXR1, FXR2, FXYD5, FZD3, FZD5, FZD7, G3BP1, G3BP2, GAB3, GABARAP, GABPA, GABRB3, GADD45G, GAK, GAL, GALC, GALK2, GALNS, GALNT10, GALT, GANC, GAP43, GAPDH, GAS2L1, GATA2, GATA3, GATA6, GATAD1, GATM, GBF1, GCC1, GCLC, GDA, GDAP1, GDNF, GFI1, GFRA1, GGA1, GGH, GGPS1, GINS1, GINS2, GINS4, GIPC2, GJA1, GJB2, GKAP1, GLA, GLG1, GLT8D1, GLUD1, GMDS, GMIP, GMNN, GNA12, GNA13, GNAI1, GNAO1, GNAS, GNB1L, GNG10, GNG12, GNL3, GNPAT, GNPTAB, GNS, GOLGA4, GOLGA5, GOLGA7, GOLIM4, GORASP2, GPC3, GPC4, GPD1L, GPM6B, GPR108, GPR176, GPR27, GPRC5B, GPS1, GRB10, GRHL2, GRIA2, GRIN2D, GRIPAP1, GRK4, GRK5, GRK6, GRPEL2, GSK3A, GSK3B, GSN, GSTA4, GSTCD, GSTM3, GSTO1, GSTP1, GTF2E1, GTF3C4, GTF3C5, GTPBP1, GTPBP3, GUCY1A2, GYPC, H6PD, HADHB, HAPSTR1, HAS2, HAX1, HBA1, HBA2, HBB, HBE1, HBP1, HCFC1R1, HCFC2, HDAC2, HDAC3, HDAC6, HDAC9, HEBP1, HECTD2, HELLS, HEPH, HERC1, HERPUD1, HES1, HES2, HEXIM2, HEY1, HHAT, HHEX, HIC1, HIF1A, HIF1AN, HIGD2A, HLTF, HMBOX1, HMBS, HMG20A, HMGA1, HMGB2, HMGB3, HMGN2, HMMR, HMOX1, HNRNPA1, HNRNPA2B1, HNRNPC, HNRNPL, HOMER1, HOOK2, HOPX, HOXA10, HOXA13, HOXA3, HOXA4, HOXA7, HOXA9, HOXB2, HOXB3, HOXB5, HOXB7, HOXC4, HOXC6, HOXC9, HOXD11, HOXD9, HPCAL1, HPS3, HRK, HSD11B2, HSD17B12, HSD17B7, HSF4, HSP90AA1, HSP90AB1, HSP90B1, HSPA14, HSPA2, HSPA4, HSPA4L, HSPA5, HSPA8, HSPA9, HSPBAP1, HSPD1, HSPE1, HTRA1, HTRA2, HUWE1, HYOU1, ICAM1, ICMT, ID1, ID2, ID3, IDH3A, IDH3B, IDH3G, IER2, IER5, IER5L, IFI16, IFNAR1, IFNGR1, IFRD2, IFT52, IGBP1, IGF2, IGF2BP2, IGF2BP3, IGFBP2, IGFBP3, IGFBP5, IGFBP7, IK, IKZF3, IL10RA, IL11, IL11RA, IL17RA, IL17RB, IL20RA, ILF2, ILF3, ILK, IMPA2, IMPDH1, INA, ING1, ING4, INHBA, INHBB, INPP4A, INSM1, INSR, INTS12, INTU, IQCK, IRAK3, IRF2, IRF3, IRX2, IRX3, IRX5, ISCU, ISG20, ISL1, ISOC2, ITGA11, ITGA4, ITGB1, ITGB3BP, ITPKA, ITPKB, ITPR3, IVNS1ABP, IWS1, JARID2, JMJD1C, JOSD1, JRKL, JUN, JUNB, JUND, JUP, KATNB1, KAZALD1, KCNC4, KCNMA1, KCNQ1, KCNQ3, KCNS3, KCTD15, KCTD2, KCTD3, KDELR3, KEAP1, KHDRBS1, KHSRP, KIAA0319L, KIAA1143, KIAA1191, KIAA1217, KIF11, KIF15, KIF20A, KIF26A, KIF2C, KIF4A, KIF9, KIFC2, KISS1R, KLF4, KLF5, KLF7, KLHL17, KLHL18, KLHL5, KLHL7, KNTC1, KPNA2, KPNA3, KRR1, KRT18, KRT8, LAGE3, LAMA3, LAMA4, LAMB1, LAMP1, LANCL1, LARP7, LASP1, LATS1, LAYN, LBH, LBR, LCK, LCORL, LDHA, LEF1, LEPROTL1, LETM2, LGALS3, LGALS8, LGR4, LHPP, LHX2, LIPG, LMCD1, LMNA, LMNB2, LMO1, LNPEP, LOX, LOXL2, LPL, LRBA, LRFN3, LRFN5, LRIG1, LRP3, LRP8, LRRC47, LRRC8C, LSG1, LSM1, LSM3, LSM5, LSM8, LSP1, LSR, LTA4H, LTBP2, LYPLA1, LYSMD2, LZTFL1, LZTR1, M6PR, MAD2L1, MAD2L2, MADD, MAEA, MAF, MAFB, MAFF, MAGED2, MAGEF1, MAGOH, MAL2, MAML1, MAN1C1, MAN2A1, MAN2A2, MAN2C1, MAP1LC3B, MAP2K5, MAP2K7, MAP3K11, MAP3K12, MAP3K3, MAP3K5, MAP4K5, MAP7, MAP7D2, MAPDA, MAPK14, MAPK7, MAPK8, MAPK8IP2, MAPRE1, MAPRE2, MAST1, MAST4, MAT2A, MAT2B, MBD4, MBNL1, MBOAT2, MCC, MCM10, MCM2, MCM3, MCM4, MCM5, MCM6, MCM7, MCOLN3, MCTS1, MDH1, MDM2, MDN1, MED11, MED12, MED14, MED17, MED20, MED23, MED25, MED31, MEF2A, MEIS1, MEIS2, MESP1, MET, METTL1, METTL8, MEX3C, MFAP1, MFGE8, MFNG, MGAT2, MGLL, MGST1, MID1, MKKS, MKLN1, MKNK1, MKRN1, MLH1, MLLT10, MLLT3, MLPH, MLX, MLXIPL, MMP15, MMP2, MMP9, MNX1, MOCS2, MOCS3, MORF4L1, MORF4L2, MOSPD3, MOV10, MPDZ, MPHOSPH6, MPND, MRPL13, MRPL15, MRPL27, MRPL37, MRPL40, MRPL43, MRPL47, MRPS11, MRPS23, MRPS27, MRPS31, MRTO4, MSC, MSH2, MSH6, MSN, MST1R, MSX2, MT1X, MT2A, MTA3, MTF1, MTF2, MTHFD1, MTHFD2, MTHFR, MTMR1, MTSS1, MUC1, MUS81, MXRA7, MYB, MYBBP1A, MYBL2, MYCBP, MYEF2, MYNN, MYO5B, MYO9A, NACA, NADSYN1, NAGA, NAGPA, NASP, NAV2, NBN, NBR1, NCAM1, NCAPD2, NCAPG, NCAPG2, NCAPH, NCBP1, NCBP2, NCDN, NCOR1, NDP, NDRG1, NDUFA1, NDUFA11, NDUFA13, NDUFA2, NDUFB1, NDUFB2, NDUFB3, NDUFB4, NDUFB5, NDUFB6, NDUFB8, NDUFS1, NDUFS2, NDUFS6, NDUFV1, NEBL, NEDD4L, NEFH, NEFL, NEFM, NEGR1, NEUROD2, NFAT5, NFE2L3, NFIA, NFIC, NFIX, NFKBIB, NFS1, NFYB, NGB, NHERF2, NHS, NID2, NIF3L1, NIN, NIP7, NIT1, NKTR, NKX3-1, NLN, NME1, NME7, NMT1, NOC2L, NOC3L, NOL11, NOL4, NOL6, NOL7, NOLC1, NOTCH1, NOTCH2, NOVA2, NOXO1, NPAS2, NPLOC4, NPM1, NPM3, NPNT, NPR1, NPR3, NR1D1, NR2F2, NR6A1, NRG2, NRGN, NRIP3, NRN1, NRP1, NRXN1, NSUN2, NSUN3, NT5C2, NTHL1, NTN4, NTRK1, NTS, NUBP1, NUBP2, NUCKS1, NUCLEOLIN, NUDT1, NUDT15, NUDT21, NUDT4, NUDT5, NUFIP1, NUFIP2, NUP107, NUP153, NUP160, NUP37, NUP54, NUP62, NUP88, NUSAP1, NVL, NXT1, OAF, OAZ1, OAZ2, OBSL1, OCIAD1, ODF2L, OGFRL1, OGT, OIP5, OLFM1, OLFML2B, OLFML3, ONECUT2, OSBP2, OSBPL1A, OSGEP, OTUB1, OTUD6B, OTUD7B, OVOL1, OXA1L, P2RX5, P4HA1, PA2G4, PABPC1, PADI2, PAICS, PAK1, PAK1IP1, PALB2, PALS2, PAPOLA, PAPPA, PAPSS2, PAQR5, PARD3, PARD3B, PARG, PARP1, PARP12, PARP8, PASK, PAX5, PAX6, PAX8, PBX1, PCBP1, PCDH1, PCDH17, PCF11, PCGF5, PCID2, PCM1, PCMT1, PCNA, PCNP, PCSK1N, PCSK2, PCSK5, PCSK9, PCYT1A, PDCD10, PDCD2, PDCL, PDE4DIP, PDE6D, PDE8A, PDGFRA, PDHA1, PDHB, PDK1, PDK2, PDK3, PDZD2, PEA15, PER1, PER2, PERP, PEX1, PEX11B, PEX16, PEX3, PEX6, PFAS, PFN1, PGM2L1, PGM5, PHB1, PHB2, PHF23, PHF3, PHF8, PHGDH, PHLDB1, PHTF2, PIAS1, PIAS3, PICALM, PIF1, PIGF, PIGL, PIGP, PIGV, PIH1D1, PIK3CB, PIK3R2, PIK3R3, PIM2, PIN4, PIP5K1C, PIR, PITPNC1, PITX1, PKIB, PKIG, PKMYT1, PKN2, PKP1, PLA2G7, PLAA, PLCB1, PLCB3, PLEKHA3, PLEKHG3, PLEKHJ1, PLK1, PLLP, PLOD3, PLS3, PLXNA2, PLXNC1, PLXND1, PMAIP1, PMM2, PMP22, PMPCB, PMS1, PMVK, PNMA1, PNN, PNO1, PNRC2, PODXL, POLB, POLD2, POLD4, POLDIP3, POLE, POLE2, POLE3, POLH, POLL, POLR1A, POLR1B, POLR1C, POLR1D, POLR2I, POLR3A, POLR3D, POLR3E, POLR3G, POLR3GL, POLR3K, POMT2, POU2F1, POU3F2, POU4F1, PPA1, PPFIBP1, PPIA, PPID, PPIL3, PPM1B, PPME1, PPP1CB, PPP1R11, PPP1R12A, PPP1R13B, PPP1R15A, PPP1R16B, PPP1R2, PPP1R7, PPP2CA, PPP2R1A, PPP2R1B, PPP2R2B, PPP2R3A, PPP2R3C, PPP2R5C, PPP3CA, PPP6C, PPT2, PRCC, PRCP, PRDX1, PRDX5, PRELID1, PREP, PREPL, PRICKLE1, PRIM1, PRIM2, PRKAB1, PRKAB2, PRKAG1, PRKAG2, PRKAR1A, PRKCE, PRKCH, PRKCSH, PRKD3, PRKDC, PRKRA, PRKRIP1, PRKX, PRMT3, PRMT5, PRNP, PROK2, PRPF19, PRPF38A, PRPF39, PRPF40A, PRPS1, PRPS2, PRPSAP1, PRR11, PRRT1, PRSS12, PRSS8, PRUNE2, PSEN2, PSENEN, PSIP1, PSMA1, PSMA3, PSMA5, PSMB4, PSMB5, PSMB7, PSMC2, PSMC4, PSMC5, PSMD10, PSMD14, PSMD3, PSMD5, PSMD7, PSMD8, PSMD9, PSME3, PTAR1, PTCD3, PTDSS1, PTEN, PTGER4, PTGES3, PTGR3, PTMA, PTN, PTOV1, PTP4A1, PTPN1, PTPN2, PTPN3, PTPN6, PTPRF, PTPRN2, PTPRT, PTPRU, PTPRZ1, PTTG1, PUM1, PUS1, PUS7, PWP1, PXMP2, PYCARD, PYCR1, PYCR2, QDPR, R3HDM1, RAB11A, RAB11FIP3, RAB15, RAB17, RAB1A, RAB24, RAB25, RAB31, RAB32, RAB3A, RAB3B, RAB3GAP2, RAB40B, RAB4B, RAB5A, RAB5B, RAB8A, RABGAP1L, RABGEF1, RABL3, RAC2, RAD23A, RAD50, RAD51AP1, RAD51C, RAD9A, RAI1, RAMP1, RANBP10, RANBP3, RANGAP1, RAP1A, RAP2B, RARA, RARRES1, RARRES2, RASA1, RASEF, RASGRF1, RASGRP1, RASL11B, RASSF1, RASSF5, RBBP4, RBBP7, RBBP8, RBBP9, RBL1, RBM14, RBM15B, RBM22, RBM23, RBM24, RBM3, RBM39, RBM4, RBM7, RBP4, RBPMS, RCC1, RCC2, RCL1, RCOR3, RCSD1, RDH10, RDH11, RECQL, RECQL5, REEP1, RELN, REPS2, REST, RFC3, RFC4, RFNG, RFTN1, RFX1, RFX5, RGS10, RGS16, RGS2, RGS20, RHEB, RHOB, RHOG, RIC8B, RIF1, RIGI, RIMS4, RIPK1, RIPK2, RIPK4, RMI1, RNASET2, RNF121, RNF128, RNF138, RNF14, RNF141, RNF2, RNF24, RNF4, RNF7, RNPEPL1, RNPS1, ROBO1, ROR1, RPL10, RPL13, RPL13A, RPL15, RPL17, RPL18, RPL19, RPL21, RPL22, RPL23A, RPL27, RPL27A, RPL30, RPL31, RPL32, RPL35, RPL36A, RPL37, RPL5, RPL7, RPL8, RPL9, RPLP1, RPP25, RPS13, RPS15, RPS19, RPS20, RPS21, RPS24, RPS25, RPS26, RPS27A, RPS27L, RPS29, RPS3A, RPS5, RPS6, RPS6KA2, RPS6KA5, RPS6KA6, RPS6KB1, RRAGA, RRAS, RRAS2, RRM2, RRP15, RRP9, RRS1, RSF1, RSL1D1, RSPO3, RSPRY1, RSRC2, RTBDN, RTN4RL2, RUNX1T1, RUVBL1, S100A11, SAE1, SALL2, SAMD11, SAP18, SAP30, SART3, SASH1, SAT1, SAT2, SATB2, SAV1, SCAF1, SCAND1, SCD, SCD5, SCG3, SCG5, SCLY, SCNN1A, SCO1, SCP2, SCRN1, SDC2, SDC4, SDF2, SDF2L1, SDHD, SEC22B, SEC22C, SEC24A, SEC61B, SECISBP2, SECTM1, SEMA3B, SEMA3C, SEMA4F, SEMA6A, SENP2, SEPHS1, SERBP1, SERINC3, SERP1, SERPINE1, SERPINH1, SERTAD1, SET, SETD7, SEZ6, SF3A2, SF3B1, SF3B5, SFI1, SFPQ, SFRP1, SFRP2, SFRP4, SFT2D2, SFT2D3, SFTPC, SFXN1, SGK3, SGMS1, SGPL1, SGPP2, SGTA, SH3GL2, SHOX2, SHQ1, SHROOM1, SIM2, SIN3B, SIRT1, SIX5, SKAP1, SKIL, SLAIN2, SLBP, SLC12A2, SLC12A5, SLC16A1, SLC17A6, SLC19A1, SLC1A4, SLC25A11, SLC25A27, SLC25A33, SLC25A40, SLC27A2, SLC29A1, SLC30A3, SLC30A7, SLC31A1, SLC35D3, SLC36A4, SLC38A1, SLC38A2, SLC39A1, SLC39A10, SLC39A6, SLC39A8, SLC39A9, SLC3A2, SLC40A1, SLC43A1, SLC44A1, SLC4A1AP, SLC4A2, SLC5A6, SLC6A11, SLC6A8, SLC7A1, SLC7A11, SLC7A5, SLC9A2, SLCO3A1, SLCO4A1, SLFN11, SLIT1, SLIT2, SLIT3, SLITRK4, SLITRK5, SMAD3, SMAD6, SMARCAD1, SMC1A, SMG5, SMG7, SMOC2, SMS, SNAI2, SNAP91, SNAPC1, SNAPC3, SNRPA, SNRPD3, SNRPE, SNRPN, SNTB1, SNUPN, SNX1, SNX3, SNX5, SNX7, SOD1, SOD3, SON, SORBS1, SORL1, SORT1, SOX12, SOX17, SOX2, SOX9, SP2, SP4, SPAG5, SPAG9, SPARC, SPCS2, SPIB, SPIRE1, SPIRE2, SPOCK2, SPON1, SPON2, SPRED1, SPRY1, SPRY4, SPTLC2, SQSTM1, SRA1, SRD5A1, SREBF2, SRI, SRM, SRP54, SRP68, SRPX2, SRRM2, SS18L2, SSB, SSBP2, SSBP3, SSBP4, SSR4, ST3GAL1, ST3GAL2, ST6GAL1, ST6GALNAC4, ST8SIA4, ST8SIA5, STAP2, STAT3, STAT6, STC1, STC2, STEAP4, STK11IP, STK17A, STK36, STMN1, STMN2, STOM, STRN, STUB1, STX10, STX16, STX1A, STX7, STXBP2, STYXL1, SUCLG1, SUFU, SUGT1, SULF1, SUMO1, SUPT16H, SUPT4H1, SUPT5H, SUPT7L, SURF6, SV2B, SYK, SYNE1, SYNGR2, SYNGR3, SYPL1, SYT7, SYTL4, TACSTD2, TAF12, TAF4B, TAGLN2, TALDO1, TARBP2, TBC1D1, TBC1D10B, TBC1D17, TBC1D22B, TBCB, TBCC, TBK1, TBL1X, TBL1XR1, TBL3, TBP, TBX2, TBX3, TBXAS1, TCEA3, TCEAL1, TCEAL2, TCEAL3, TCEAL8, TCERG1, TCF12, TCF15, TCF4, TCF7L1, TCF7L2, TEAD2, TEAD4, TERF1, TFAM, TFAP2B, TFAP2C, TFB2M, TFRC, TGFA, TGFB1, TGFB2, TGFB3, TGIF2, THAP1, THAP8, THBD, THBS2, THOP1, THRAP3, TIA1, TIAL1, TIAM1, TIMM17A, TIMM17B, TIMM23, TIMM44, TIMM8B, TIMM9, TIPIN, TJP3, TLCD1, TLE1, TLE2, TLE3, TLX3, TMED10, TMEM106C, TMEM108, TMEM109, TMEM123, TMEM135, TMEM160, TMEM164, TMEM177, TMEM187, TMEM43, TMEM54, TMEM59, TMEM59L, TMEM60, TMEM63A, TMEM65, TMEM87A, TMF1, TMOD2, TMPO, TMSB10, TMSB4X, TMT1A, TNC, TNFAIP1, TNFAIP2, TNFRSF11A, TNFRSF12A, TNFRSF1B, TNFRSF21, TNFRSF25, TNFRSF9, TNFSF9, TNNT1, TNPO1, TNPO3, TNRC6A, TOMM20, TOMM40L, TOP1, TOP2A, TOPBP1, TOX2, TP53, TP73, TPM2, TPM3, TPP2, TPPP3, TPR, TPT1, TPX2, TRA2A, TRADD, TRAF7, TRAP1, TRAPPC3, TRIB1, TRIM16, TRIM22, TRIM24, TRIM25, TRIM28, TRIM33, TRIM44, TRIM7, TRIP10, TRIP13, TRIP4, TRIT1, TRMT6, TRPC4AP, TRPS1, TSC2, TSC22D1, TSC22D2, TSC22D3, TSLIG3A, TSPAN6, TTC31, TTF1, TTF2, TTLL12, TTLL7, TUBA1B, TUBA4A, TUBB2B, TUBG1, TULP3, TXN, TXN2, TXNDC12, TXNDC5, TXNRD1, TYK2, TYW3, U2AF1, U2AF2, UAP1L1, UBA52, UBAP2, UBC, UBE2C, UBE2D3, UBE2G2, UBE2S, UBE2T, UBE2W, UBL3, UBP1, UBQLN1, UBQLN4, UBR1, UBR5, UCHL1, UFM1, UGP2, UGT8, UIMC1, UNC5B, UNG, UPF3A, UQCRC2, URM1, UROD, USH1G, USO1, USP1, USP10, USP11, USP16, USP25, USP3, USP4, USP49, USP7, USP9X, USPL1, UTP14A, UXS1, UXT, VAMP2, VAPA, VAPB, VASH1, VASP, VAT1, VAV3, VCAN, VCP, VDAC2, VDR, VGF, VHL, VIM, VPS29, VPS35, VRK2, VRK3, WASL, WBP11, WDFY2, WDFY3, WDHD1, WDR12, WDR20, WDR36, WDR4, WDR6, WDR62, WDR70, WDR77, WDTC1, WEE1, WNT10A, WNT5B, WWC3, XAB2, XRCC6, XRRA1, YAF2, YAP1, YIF1A, YRDC, YWHAH, YY1, ZBTB16, ZBTB7A, ZCCHC14, ZCCHC2, ZCCHC3, ZCRB1, ZDHHC3, ZDHHC6, ZEB2, ZFAND6, ZFHX3, ZFP36L1, ZFP36L2, ZFP42, ZFPL1, ZFPM1, ZFYVE19, ZFYVE28, ZIC2, ZKSCAN5, ZMAT5, ZMPSTE24, ZMYND11, ZNF12, ZNF134, ZNF136, ZNF140, ZNF142, ZNF146, ZNF185, ZNF195, ZNF202, ZNF217, ZNF226, ZNF267, ZNF274, ZNF281, ZNF286A, ZNF300, ZNF331, ZNF335, ZNF35, ZNF398, ZNF428, ZNF436, ZNF473, ZNF503, ZNF551, ZNF589, ZNF593, ZNF646, ZNF664, ZNF668, ZNF677, ZNF7, ZNF701, ZNF703, ZNF711, ZNF770, ZNG1A, ZSCAN2

Column: 41467_2021_22643_MOESM4_ESM.xlsx-4_Trametinib_signature_genes-ensemble_id
Caption: by qRT-PCR in agnospheres and tumorspheres derived from metastatic colorectal cancer (mCRC729) or melanoma (mMS32**1**)  Supplementary Data 1
Genes (449): ABCA3, ABHD4, ACBD7, ACSBG2, ADAMTS10, ADCY9, ADD2, ADGRB2, ADGRL1, ADGRV1, ADM2, AFF1, AGPAT4, AHCYL1, AKR1A1, ALDH6A1, ALKBH5, ANKRD33B, ANKS3, AP2M1, ARFGEF3, ARHGAP33, ARHGAP35, ARHGEF17, ARID2, ARMC1, ASAP3, ASF1A, ATAD2, ATP2B3, AUTS2, B4GALNT4, BACE1, BAD, BARX1, BASP1, BEND5, BEX2, BEX4, BLTP2, BRINP1, BRMS1L, BTBD17, C19orf47, C1QL1, C21orf58, C2CD2, C5AR2, C8orf88, C9orf40, CALM3, CAMK1D, CAMKK1, CAND2, CAP2, CBS, CBX2, CCDC106, CCDC149, CCDC8, CCNE2, CCNF, CCNI, CD160, CDC25C, CDK16, CDK20, CDK5RAP2, CDKN2C, CDYL2, CFAP210, CFL2, CISH, CITED2, CLPSL2, CLTCL1, CNN3, CNTLN, COLQ, CPE, CPLANE1, CRIP2, CSAD, CTIF, CTNND2, CTXN1, CYP46A1, DAND5, DBN1, DBP, DCAKD, DCLRE1B, DDHD2, DHCR24, DHDDS, DIRAS2, DLGAP3, DNAAF8, DNMT3B, DOP1B, DPF1, DPF3, DPYSL5, DSCAML1, DTX3, E2F2, ECI1, ECPAS, EFHD1, EFS, ELF2, ELOVL5, EMILIN3, EML1, ENHO, EPB41, ERAL1, ERCC2, ETFDH, EVL, FADS1, FADS2, FAM120C, FAM161A, FAM171A2, FAM177A1, FAM184A, FAM241B, FANCC, FBN3, FBXO36, FECH, FGFR1, FLYWCH2, FOXA1, FOXN3, FRMPD3, FZD2, GALNT16, GAREM2, GEMIN2, GLIS1, GNA11, GNMT, GOLGA8H, GOLGA8T, GPR162, GPRASP2, GRK4, GSE1, GSTA4, H1-4, HAUS8, HDIP1, HECTD4, HMOX1, HNRNPR, HOMER2, HOXC10, HOXC11, HOXC13, HOXC4, HOXC6, HOXD10, ID4, IDH2, IGFBP5, INPP5J, IRX3, IRX5, JADE1, JDP2, JPT2, KANSL3, KCNB1, KCNK12, KCNK3, KCTD19, KIF1A, KIF7, KIFBP, KIRREL3, KLHDC9, KLHL26, KMO, KMT5C, KPNB1, KRABD3, LDOC1, LIFR, LIN37, LOXL1, LPCAT1, LRIG1, LRRC75B, LRTM3, MAD2L2, MAGED4, MAGED4B, MAGEE1, MAGI3, MAPK7, MAPK9, MAPT, MARK4, MAST1, MBD3, MED12L, MED16, MED29, MIA3, MPDZ, MPP2, MRTFA, MTCL2, MTSS2, MXD3, MYEF2, NAP1L3, NBPF20, NDRG3, NELL2, NEXMIF, NFIA, NFIB, NINL, NKX2-2, NKX6-1, NPDC1, NR3C1, NRSN2, NSD3, NT5M, NTN3, NUDT11, NUDT16L1, NUMBL, NUP210, NUTM2E, NXPE3, ODF2, OGDHL, OSCP1, P3H3, PACSIN1, PAF1, PALLD, PAPSS2, PAWR, PBX1, PDE7A, PEG10, PGBD1, PGD, PGRMC2, PIAS3, PIK3R3, PLCB4, PLEKHG4B, PLEKHH3, PNMA8A, POLA1, PPP2R1A, PRDM6, PRDX1, PRELID3A, PRKAA2, PRKACA, PRPS1, PRRT3, PSIP1, PTBP2, PTPN5, PXDN, PXMP2, PYGO1, RAB11FIP3, RAB18, RAB33B, RAC3, RAF1, RASSF1, RBM24, RBSN, REEP1, RERG, RFC4, RHBDL3, RNF26, ROR2, RRM1, RSPH10B, RTL6, RWDD2A, SALL2, SAMD11, SAP30, SCIMP, SCMH1, SCML2, SCN8A, SEC61A2, SEPHS1, SEPTIN1, SEPTIN3, SETBP1, SH2D5, SH3BP5L, SIPA1L3, SIX1, SLC12A5, SLC16A2, SLC22A17, SLC25A21, SLC25A29, SLC25A42, SLC29A4, SLIT1, SMC1A, SMIM17, SNAP47, SNAPC3, SNTA1, SOX12, SPAG5, SPC24, SPDEF, SPDL1, SPIDR, SRGN, SRSF12, ST3GAL3, ST6GALNAC6, STAU2, STC2, STRN3, SYDE2, SYNC, TAF9B, TBC1D31, TBL1X, TCEAL3, TCF19, TCP10L, TDP1, TDRP, TERF1, TFE3, TGFB3, THAP8, TIGD7, TLE2, TMEFF1, TMEFF2, TMEM130, TMEM132A, TMEM179, TMEM183A, TMEM240, TMEM63C, TMEM65, TMEM9, TMSB15A, TNFRSF13C, TOP3A, TOX, TP53I11, TRPC1, TTC6, TUBA1B, TUBB, TXNDC16, U2AF1L4, UBA1, UBE2E2, UBR7, UCK1, UCP3, ULK1, UNKL, USP1, USP2, UTRN, VASN, WASF1, WASF3, WDR24, WDR62, WDR76, WNT5B, WWC2, ZBTB21, ZDHHC15, ZFP28, ZFP82, ZHX1, ZIC5, ZIK1, ZMYND11, ZNF14, ZNF253, ZNF256, ZNF257, ZNF268, ZNF287, ZNF304, ZNF329, ZNF346, ZNF347, ZNF382, ZNF410, ZNF415, ZNF429, ZNF467, ZNF48, ZNF483, ZNF491, ZNF492, ZNF496, ZNF512B, ZNF518B, ZNF532, ZNF540, ZNF568, ZNF569, ZNF585B, ZNF606, ZNF607, ZNF610, ZNF615, ZNF665, ZNF669, ZNF675, ZNF695, ZNF718, ZNF726, ZNF730, ZNF736, ZNF737, ZNF75A, ZNF829, ZNF844, ZNF878, ZNF879, ZNF93, ZSCAN1, ZSCAN18, ZSCAN23, ZYG11A
